Paper: PMC8555349 (part 4 of 6)
Gene lists read by software from the paper's tables and supplementary files (Rummagene). Names were converted to human gene symbols, whatever the organism studied; row order is not kept.

Column: 12935_2021_2279_MOESM4_ESM.xlsx-Table_S17-Unnamed_20
Genes (186): STK17A LMNB1 AHR UBE2T CENPE KIF23 PPIA CDCA2 NMD3 POLR2J HMGB2 RPL26L1 DIAPH3 CDC25C BLM TP73 ARHGAP11A PNP H2AC20 MCM7 NEIL3 ESPL1 CLSPN H2BC9 GTSE1 IFI16 IGF2BP3 FN1 RACGAP1 CYFIP1 EIF5B NME1 BARD1 RNASEH2A H2AX H4C15 CAPN5 PCLAF CCNA2 SEM1 CALU TTK SKA1 DONSON AURKB H4C14 UBE2C C3 CENPL CDK2 BRIP1 H1-2 H4C3 H3C12 EXO1 BORA BCL7C RBBP9 RAD51AP1 HSPA5 RPA3 OSMR ANP32B TYMS DBF4 DTL PDLIM5 ADSL TPX2 EBF1 MYB RFX2 CNN2 PBK HOXB6 FOXM1 POLE MCM6 EOMES PLK1 H2BC11 KPNA2 LBR MAP3K6 TIMELESS H3C8 MCM2 HOXC11 DLGAP5 ORC6 RECQL POLE2 DYNC2I2 SMC4 NAMPT BRCA2 RBL1 SIM1 CNTLN LAMB1 DHFR GART MYBL2 NDC80 POLQ H3C7 AURKA H2BC12 CDC6 NCAPH KIF20B TMPO H3C10 KIF4A PTTG1 RAD54B NEK2 CDCA7 EZH2 PCGF2 TK1 RPLP0 TCF12 ZIC1 TRIP13 NCAPG PARP14 YBX1 MAD2L1 ZWINT H2AC19 RPS15A MOV10 CENPU LAMC1 SNRPF MELK SKP2 WDR76 CDC25A KIF11 MKI67 TOP2A KIFC1 KNTC1 CDK1 CDC20 HOXB9 TFDP1 CDCA8 HAT1 MTFR2 CASP3 FBL NUF2 NEK6 PRIM1 PCNA ESCO2 H3C15 ASPM DDX39A GLIS3 SMC5 NUP107 UBE2S ERI1 NME2 HEY1 NPM1 SULT1C4 TTC38 KNL1 GINS4 CCNB1 POLA1 HOXA9 UHRF1 OXTR FKBP5 OSR2 TAGLN2 KIF20A GCH1 TBX1 MSX1

Column: 12935_2021_2279_MOESM4_ESM.xlsx-Table_S17-Unnamed_21
Genes (192): STAT3 RAD51AP1 FN1 TK1 H2AC19 PRC1 CHAF1A KIF23 CBX2 DLGAP5 SULT1C4 H3C8 RBL1 E2F2 CBX3 CDCA7 RPLP0 GATA4 ARHGAP11A IRF1 ERI1 MTFR2 OSMR TFAP2A HELLS SPC24 PAX3 SPC25 EIF5A HJURP GINS4 OXTR TYMS EYA4 MOV10 TFDP1 HOXC9 CDK1 DEK FAM114A1 ORC1 DAB2 WDR76 MCM7 HOXD13 BORA PLXNB2 H3C15 NDC80 TPX2 CENPE MCM2 CCNA2 CDCA7L TWF1 RFWD3 SKP2 EFHC1 NPM1 BARX1 H2BC9 SMC4 H1-2 CNTLN SPG21 RAD54B PLK1 H4C9 TGIF2 XRN2 MCM5 DEPDC1 SOX4 HOXB7 NME1 NCAPG TP53 TAGLN2 PTTG1 MAGEC1 KIF2C SMC2 SKA2 KIF20A RPA3 ATAD2 CDC20 CDCA5 RBP1 CLSPN CDC45 TAX1BP3 CENPH IKZF1 MDM2 KIF20B CAPG ZWINT CDCA8 PITX1 EYA2 CLIC4 HMGB2 GTSE1 KIF11 ITGA4 H4C11 SP100 H2BC12 P4HA1 ATAD5 DSCC1 DCPS CENPW HOXA10 ASPM ITGB3BP KNL1 DYNC2I2 CDK2 UBE2E1 E2F8 LBR KIF18B SGO2 HOXA9 POLD3 MSX1 KIFC1 HSPB1 CDC6 WDHD1 UBE2C PRAME DHFR NEK2 MELK NCR1 CCNB1 FOXM1 UBE2T H2AX ECT2 AURKA GART CENPU IL18 HNRNPCL1 H4C14 MKI67 RACGAP1 IGF2BP3 GINS2 PCLAF KNTC1 AURKB CALU MYL12A CDT1 RCC1 CDC25A POLE2 H3C12 YBX1 DTL PBK LMNB1 MAD2L1 H4C3 SPICE1 POLD1 CENPL FKBP9 CASP3 MCM6 TTK PCNA MYBL2 PLOD2 NCAPH PAICS NCAPG2 ESPL1 TMPO RPL26L1 KRT7 CEBPD KPNA2 IFI16 TXNIP BCAT1 TOP2A

Column: 12935_2021_2279_MOESM4_ESM.xlsx-Table_S17-Unnamed_22
Genes (194): PITX1 ERCC6L RPS4X PAICS RBP1 MTFR2 NCAPH KIF23 H3C7 CDC6 IKBKB AURKB PBK TRIP13 MTHFD2 PDLIM5 CDT1 CALU HELLS NCAPG CAPG TFDP1 EXO1 TWIST1 H3-3A ORC1 AURKA TFEC ING3 POLR2J KIF2C TMPO HJURP CDK1 MCM2 CENPM FOXM1 ZWINT ASPM HOXB7 H2BC9 SKP2 SNX7 KPNA2 MIS18A PLK1 IGF2BP1 UBE2T WDHD1 LMNB1 H3C8 POLH BCL7C UBE2S APRT HMGB2 HAT1 MCM5 HSPB1 GATA4 GINS3 SNRPF HROB RBL1 MELK MKI67 CDC20 ITGB3BP H2BC12 NUF2 CHEK1 ELF4 TUBA1A STAG1 PCNA STAP1 KIF11 TK1 SAP30 UNG CBX3 RMI1 SIX1 BRCA1 MCM10 NAMPT ZC3HC1 TFAP2A MSX1 SYNE2 MAD2L1 DIAPH3 RFC2 RACGAP1 HOXB6 DDX39A AR MCM3 FANCI CASP3 PYGL BMP2K HOXA10 CENPE PTTG1 TWF1 E2F8 MAPK7 HK2 GTSE1 UBE2C CDC25C NCAPG2 MCM7 CEP135 SMC4 WDR76 CDC45 RFC4 ODC1 SHCBP1 DSCC1 CBX2 SINHCAF BARX1 TXNIP PSMC3IP PHLDA2 CCNA2 TPT1 OSMR KIF20A BORA H4C11 NKX2-5 DLGAP5 RACK1 DHFR H4C9 BARD1 CEBPD ECT2 H2AC20 HNRNPCL1 ANP32B TP53 CCNB1 WT1 NONO FN1 NEK2 ITGA4 FKBP5 H2AC19 KNTC1 H2AX P4HA1 OSR2 HSPE1 CDCA5 SEM1 ATAD5 DTL PSMA2 RPA3 NEIL3 PI4K2B RFX2 TOP2A H3C12 TTK ESPL1 TPX2 FAM111B H4C3 FAM111A PCLAF CIP2A CDCA7 RCC1 NDC80 H4C15 DEK RPL9 KNL1 CDCA7L MCM4 MAGED4B H2BC11 ADGRE3 SMC2 RAD51AP1 RBPMS CDCA8

Column: 12935_2021_2279_MOESM4_ESM.xlsx-Table_S17-Unnamed_23
Genes (194): RPA3 CDK1 CIP2A RAD51AP1 MKI67 CEP135 CELSR1 CDC45 P4HA1 PRMT2IP PITX1 ECT2 DBF4 AURKB UBE2E1 NCAPH H3C12 KIF20A NDC80 MCM10 MTHFD2 NCAPG PBK MED18 UBB ESPL1 NEK6 DCPS KIF23 KIF4A HAUS1 TMPO HOXD11 CASP2 H4C3 CCNB1 IKBKB MELK CHAF1A HMG20B BRIP1 CENPM PRC1 TFAP2A RMI1 H4C14 HOXA5 ARHGAP11A ASPM CDCA8 KNL1 RPS27A ITGA4 CDCA7 RCC1 IKZF1 TOP2A HOXC6 MCM3 MAGED4B MAD2L1 CDCA5 H3C10 SYNE2 SGO2 LAMC1 IGF2BP2 WEE1 NKX2-5 IGF2BP1 STK17B CSRP2 FN1 BLM CBX3 SIM1 FAM111A RPS17 TTK TK1 RBL1 SNRNP40 RBBP8 PDE3A MCM6 DONSON DHFR MYC APRT PAX3 E2F8 PCNA MYBL2 HOXA9 AR HMGN2 HOXD13 HOXC11 HOXA10 SNRPF GTSE1 WDR76 ITGB3BP MAPK7 ATAD2 PRAME GINS1 STAT3 IGF2BP3 DTL MTFR2 CENPE RRM1 SMC4 CENPU H2BC12 ARAP3 EOMES SIX5 PCLAF TPX2 RACGAP1 ILF2 BARD1 TCF7L1 H3C7 SPC25 RFC2 SIX1 MCM5 SKP2 CHEK1 CYYR1 UHRF1 TIMELESS FOXM1 PRIM1 FLT4 HMGB2 UBE2S HPS3 TXNIP LIMD1 CASP6 DDX11 TMED5 H4C15 KIF2C FANCI NUF2 HJURP UBE2C NAIP NAMPT PLK1 NEIL3 CENPW PALMD HELLS CDC6 GINS3 SMC2 ERCC6L EIF4A3 H2AX H4C9 H2BC9 WDHD1 TYMS TRIP13 KNTC1 AURKA CCNA2 MCM2 MCM7 OSR2 CAPG RPS16 HOXB6 EXO1 ZNF107 KIF11 LIN9 HMBS CDT1 UBE2T SKA1 RFC4 GATA4 TCEA1 H3C8 CDC20 ZWINT KPNA2

Column: 12935_2021_2279_MOESM4_ESM.xlsx-Table_S17-Unnamed_24
Genes (185): DIAPH3 LBR PRC1 CENPU H3C15 MCM2 ITGA4 KIF23 TFAP2A SPC25 RACGAP1 HOXB6 RFC2 MCM7 RFC4 H4C11 PTTG1 CDC25A CASP6 DEPDC1 FKBP5 MYBL2 HJURP HMBS SGO2 NDC80 MCM4 H2BC9 CCNA2 TTK HMGN1 H3-3A TK1 KNL1 KIF20B RECQL DSN1 PHLDA2 DTL CDC25C HOXC6 CHEK1 MCM5 CDC20 ATAD2 MELK ZWINT CSTB PARPBP H2BC12 MAD2L1 HOXD13 DCPS CHAF1A GINS3 SMC2 RAD51AP1 FOXD3 MYL12A CDCA8 TYMS CDC45 KIF18B PON2 CNN3 LRRC42 AURKA DBF4 IL18 HMGN2 NFIL3 SMC4 TCEAL9 ASPM BRCA1 GCH1 LDHA EYA2 H4C9 RFC3 CASZ1 PTBP1 NUF2 UHRF1 CDT1 LIMD1 ARAP3 KPNA2 TPX2 FANCI WEE1 POLD3 SIX1 PLK1 SNRNP40 ORC6 PAX3 ECT2 NUP37 H2AC19 DSCC1 TXNIP SKA1 AMMECR1 MYC ARHGAP11A RBPMS ESPL1 RPS9 RPA3 DHFR KRT18 MCM3 H4C15 CCNB1 TMPO MIS18A DEK H4C14 CYFIP1 EBF1 CALU SAMHD1 BARD1 CENPE SEM1 UBE2E1 UBE2C PBK IGF2BP3 TWIST1 SNRPF DLGAP5 RNASEH2A CDK4 RRM1 FN1 AURKB TIPIN P3H4 KIF20A UBE2T CENPH ORC1 KIF11 HMGB2 DAB2 H3C7 DONSON H3C10 MCM10 P4HA1 NCAPG DDX39A PCLAF CASP2 CENPL CDC6 TFDP1 TOP2A NCAPH MKI67 KIF2C SAP30 E2F8 CDCA5 EME1 BRCA2 HBP1 HOXB7 POLE2 BLM CENPM MAP3K6 H2AX CDCA4 GTSE1 LAMC1 FOXM1 PRIM1 TRIP13 CDK1 CASP3 CDCA7 S100A6

Column: 12935_2021_2279_MOESM4_ESM.xlsx-Table_S17-Unnamed_25
Genes (181): ZNF92 TCEAL9 H3C7 PBK H3C10 CSRP2 MKI67 CDK2 DMBX1 PSME2 IGF2BP3 PTTG1 SGO2 UHRF1 TRIM24 CDT1 DSCC1 POLR2J CASP6 HMGB2 CDC20 CDCA5 BORA H4C15 ATAD2 NUF2 GINS2 PLK1 H3C15 GATA4 KIF4A PPIA PCLAF ASPM RAD51AP1 FLT4 H3C12 ORC6 RECQL4 BARD1 CIP2A CETN2 MCM10 NCAPG MCM2 TFAP2A FANCI HDAC1 LMNB1 HOXB7 PYCR1 BACC1 RRM1 S100A6 SMC4 PML SKP2 CENPU RBL1 TPX2 DUSP1 RNASEH2A CLIC4 WEE1 UBE2C SAP30 KIF2C GSTP1 EZH2 ITGB3BP KIF11 RAD54B DHFR KNL1 UBB LDHA IGF2BP1 TCF3 H4C14 FANCD2 GINS1 DCAF12 HOXC6 RPSA AURKA TTK ERCC6L HASPIN UBE2S CDCA2 CCNA2 H3C8 PHLDA2 CDC45 MCM5 TOP2A CASZ1 BRCA1 CEBPB H2AX SNRPF TIPIN CDCA7 STK17B KIF23 PLOD2 CDC6 MCM3 ORC1 ILF2 ESPL1 RBM47 MSX1 FOXM1 PAICS MTFR2 RPS9 TK1 H4C9 WDR76 CDCA8 MELK CENPE NDC80 TWIST1 PRC1 WT1 CENPM AR KIFC1 KPNA2 MCM7 ZWINT CDK1 RPL5 ZNF395 CENPL CDC25A TFDP1 LAMB1 CASP3 ACTL6A HMGN1 PRDX1 E2F7 DIAPH3 PON2 ZIC1 SPC25 AURKB MYO1B CDC25C NCAPG2 UBE2T NCAPH SOX13 TMPO H2AC19 CCNB1 FAP PITX1 MTHFD2 ARHGAP11A ECT2 KIF18B DBF4 PARPBP KNTC1 MYB RFC3 TFEC TRAIP H2BC12 LBR DLGAP5 CTNNAL1 MAD2L1 E2F8 HMGN2 MAGEC1 BTG3

Column: 12935_2021_2279_MOESM4_ESM.xlsx-Table_S17-Unnamed_26
Genes (190): SPC24 BRCA2 RPL7 KIF20B WDR76 DIAPH3 H2BC9 KIF4A SMC4 CENPU HMGB2 CENPQ NCAPH KIF18B TOP2A KNTC1 MCM6 H4C14 CAPG GINS2 MYO1B CLSPN RFC4 FN1 GADD45A E2F8 PRIM1 ERH SHCBP1 TFAP2A WDHD1 HOXD13 FANCI CDC6 MKI67 CDCA8 RAD51B MAPRE1 H3C15 ZWINT COTL1 CDC25A TYMS PRC1 H4C15 MIS18A MCM7 CDCA5 CCNB1 TFDP1 DSN1 DSCC1 DDX39A DTL TCEAL9 CDCA7 FAM111B PARPBP TMPO KIF23 ATAD2 H4C9 PITX1 NEK2 GTSE1 HOXB7 PAX3 BARD1 ECT2 HOXA10 LAMC1 UBE2E1 MELK RNASEH2A AURKB CCNA2 HELLS MYC HOXD10 SPC25 NIBAN1 NCAPG2 STK17A SMC2 CASP7 EBF1 GART RECQL BRIP1 RBL1 RAD51AP1 CEBPB CENPM TTK RACGAP1 KNL1 MCM4 KIF20A PCLAF ESPL1 BAZ1A SKP2 CDC20 TK1 H2AC19 MSX1 NDC80 HAUS1 PPIA CDK1 SOX4 POLD1 KIFC1 POLE2 KIF2C PMF1 CTNNAL1 PTTG1 NEIL3 IGF2BP2 RRM1 MCM5 PLK1 UHRF1 PSME2 ZIC1 RBPMS FOXM1 DHFR SALL4 UNG ORC6 TP53 DEPDC1 UBE2C WEE1 NR5A2 HMGN2 ERCC6L PAICS H3C7 AGTR1 HOXD11 RAD54L RPA3 CELSR1 TBX1 POLR2G DCAF12 KPNA2 AURKA HDAC1 LMNB1 EZH2 SNRPF LYAR TRIM56 POLE PHLDA2 LIN9 BLM DBF4 HOXA5 PUM3 UBE2S HOXB9 CBX2 TPX2 TUBA1A DLGAP5 CDT1 ESCO2 CIP2A H3C10 TFEC TRAIP KIF11 MYBL2 EXO1 ASPM CHEK1 H3C8 PCNA RCC2 ACTL6A CENPE NUF2 CDK4 ITGA4 GATA4

Column: 12935_2021_2279_MOESM4_ESM.xlsx-Table_S17-Unnamed_27
Genes (180): MELK CDC20 LAMB1 PTTG1 H4C9 ESPL1 POLE MCM4 EZH2 PNP KIF4A BTG3 NCAPG2 HOXB9 NEK2 S100A6 HASPIN MCM7 LMNB1 CDT1 ITGB3BP CIP2A H3C7 MCM2 SPG21 DLGAP5 TTK E2F8 TYMS TBX1 GINS1 FBXO32 UBE2C RPLP0 HSPE1 CDC25A SMC4 CENPU UBE2T ITGAV MCM5 CDCA8 CDK2 ZWINT SKP2 HOXD10 CDC25C NDC80 FOXM1 OSR2 TIMELESS RPSA EBF1 IGF2BP3 MCM6 TRAIP CDK4 COTL1 RAD54L RPL24 NUP107 KNL1 POLA1 IGF2BP2 HK2 AMMECR1 E2F2 KIF11 AURKA DSN1 PLK1 CCNA2 NCAPG SGO2 TRIP13 GTSE1 SAP30 HMGB2 CDCA7 KIFC1 CBX2 RECQL4 MKI67 WDHD1 VIM POLD3 TRIM5 BAZ1A FN1 LIN9 GADD45A RRM1 BCAT1 DEPDC1 MCM10 SHCBP1 DEK TOP2A H3C8 RAD54B FAM111B H2BC9 DBF4 MAD2L1 HDAC1 TPX2 H4C3 UHRF1 CDCA5 TFDP1 PRC1 SDF2L1 ATAD2 PML MTFR2 KIF20B BACC1 DSCC1 CASZ1 H2AC19 HSPB1 RFC4 RBL1 BARD1 KIF18B CENPE PHLDA2 ASPM CHEK1 HOXC6 UBE2S CDK1 CDCA7L NUF2 TK1 PITX1 PCLAF KNTC1 ITGA4 MAPRE1 CDC45 ARHGAP11A HOXB7 HELLS BRCA1 CENPM ERH KIF20A PYCR1 MYBL2 CDC6 H2AX RBBP8 BLM CENPQ PSMA2 LAMC1 KIF23 CHAF1A SKA2 DHFR UBE2E1 CENPH CCNB1 NIBAN1 ITGB1 LYAR CCT6A MAGEC1 ZBTB20 CLSPN RAD51AP1 LDHA SMC2 GINS2 H4C14 CLIC4 H3C10 SUV39H2 KIF2C

Column: 12935_2021_2279_MOESM4_ESM.xlsx-Table_S17-Unnamed_28
Genes (165): CDC25A KRT18 RECQL RACGAP1 CDCA2 TYMS H1-2 CDCA7 CDC6 KIFC1 RNASEH2A PTTG1 PRC1 FKBP5 CHEK1 DSCC1 KIF2C CDCA5 CDK1 PSTPIP2 H2BC9 NCAPH STK17A KIF23 MCM3 HJURP KIF18B MCM4 ARHGAP11A CENPE KIF11 CASZ1 CLIC4 HASPIN H4C11 MAD2L1 SHCBP1 NEK2 TFDP1 EXO1 ESPL1 CCNB1 MCM5 PARPBP RPA3 NUF2 UBE2C GTSE1 CDCA8 LIN9 GINS1 MYC PCNA DHFR GINS2 CHEK2 ITGB3BP ZNF107 RFC3 ORC6 DSN1 KPNA2 NCAPG SKA2 HOXD9 PAICS RBP1 TICRR LRR1 IFI16 SBNO2 RFC4 CDK4 NEIL3 CHAF1A SDF2L1 BLM MNX1 NDC80 UBE2T TRIP13 ESCO2 MYBL2 ACTG1 FOXM1 UBB RPLP0 H4C9 MKI67 SAP30 HOXA10 HOXC11 IGF2BP3 RAD54L AURKB LBR TOP2A DBF4 MCM7 CDC25C NUP107 AMMECR1 RPS27A PTPN12 MELK TK1 EZH2 DTL UBE2S ERCC6L AURKA ZBTB20 KCNJ8 KIF4A ODC1 TIMELESS KIF20A H2AC20 H3C10 DEPDC1 HMGN1 FANCI POLA1 NPM1 TTK SKA1 EOMES CDC45 MCM2 CENPU H3C8 H2BC11 H2AC19 ASPM KIF20B CCNA2 TWIST1 HMGN2 KNTC1 ERP44 BARD1 SPC25 CENPW H3C7 TMPO CDC20 HOXC6 E2F8 RBBP8 RRM1 CDCA7L CLSPN E2F2 ATF5 PLK1 PCLAF GATA4 ING3 TP73 HAT1 ITGB1 CENPM H3C12 TPX2 HSPB1

Column: 12935_2021_2279_MOESM4_ESM.xlsx-Table_S17-Unnamed_29
Genes (171): KIF11 RUVBL1 RPA3 FN1 NUF2 MKI67 ORC1 TAGLN2 HMGN1 KIF20A HMGN2 ANP32B CDC20 CCNA2 CCNB1 TTK PMF1 LRR1 DTL CDC25A POLE UNG GTSE1 REST MCM5 MTHFD2 CDCA7L YES1 H4C9 NEIL3 PCLAF TOP2A TPX2 PTTG1 LAMB1 TFDP1 CDK1 HOXD9 ATF5 NDC80 CENPE KNTC1 MNX1 WDHD1 MYBL2 BRCA1 CDCA5 NCAPG IFI16 UHRF1 FOXD2 TYMS SEM1 DSCC1 BARD1 CENPH CDC6 NEK2 LYAR PRC1 DYNC2I2 CENPW KIFC1 P4HA1 KIF2C MCM10 CDCA2 H2BC9 HOXB7 DBF4 WEE1 TRAIP HJURP KIF4A DSN1 NUP107 CDCA7 H3C8 DDIT3 H2AC20 MTFR2 DDX39A RRM1 FBL KIF20B ITGB3BP CDT1 HK2 UBB ASPM H2AX HOXD11 AURKA RUNX1 KCNJ8 GINS1 DEPDC1 H3C7 VIM EME1 ZWINT ARHGAP11A H3C15 RPS15A PBK SHMT1 POLA1 ITGA4 POLE2 MCM4 HOXB6 ZIC1 HOXA10 ADH5 SPC25 PCNA CENPU RNASEH2A NAT1 S100A6 AMMECR1 DUSP1 MCM3 POLD3 CHEK1 MCM7 RECQL SGO2 CENPM DHFR EIF3E FANCI TP53 H3C10 MAD2L1 ODC1 FOXD3 DIAPH3 TRIM24 KRT80 IGF2BP3 FAM111B GINS2 TICRR SHCBP1 CHAF1A UBE2C H1-5 DLGAP5 CDK4 HAUS1 RBM47 TRIP13 MCM6 PSMC3IP MELK ITGB1 RACGAP1 DAB2 RAD54L EZH2 MCM2 TK1 POLD2 NAMPT KIF23 LSM12 SPC24 RBPMS RFC2 PARPBP

Column: 12935_2021_2279_MOESM4_ESM.xlsx-Table_S17-Unnamed_30
Genes (163): SGO2 PRC1 FOXM1 CEP135 LMNB1 FANCD2 HNRNPA1 TRIP13 PAX3 SPC25 DEPDC1 PSMC3IP NEIL3 TP73 H4C9 PARPBP GSTP1 EBF1 CDC25C KIF20B EME1 TIMELESS ATAD2 ECT2 CHEK1 DBF4 PSME2 H1-5 CDCA5 KIF4A ZWINT KIFC1 HOXD10 IKZF1 PRIM1 RAD54L H2BC9 RACGAP1 MKI67 RPS15A PDLIM5 POLD1 PAICS SP140L EZH2 RRM1 MCM6 DSN1 HK2 KIF11 RBBP8 H3C7 DTX3L RNASEH2A TUBA1A E2F7 PLK1 CHAF1A MCM5 RAD51AP1 ESCO2 NCAPG CDC20 SKA3 TMPO TOP2A ERCC6L NAMPT SHCBP1 TYMS TWIST1 TRAIP PON2 NCAPH ASPM MSX1 MCM10 HOXD9 UHRF1 STK17A NEK2 H3C10 CDC6 HOXA9 CDT1 GINS1 RAD54B HOXA10 RBM47 CDK1 NDC80 CTNND1 POLE UBE2C SMC2 DLGAP5 S100A6 SPC24 HOXD11 CDCA8 GINS3 TAGLN2 FOXD2 SKA1 NUP37 SMC4 GINS2 PCNA KIF2C HJURP ANP32B PCLAF KNTC1 RFC3 IFRD2 TK1 TTK POLQ LAMB1 AURKA MCM7 TCF12 H1-2 CCNA2 CENPH CENPL AURKB CAPG CLSPN CCNB1 COTL1 HELLS RFC4 MCM2 RPA3 CENPE RDM1 TFDP1 RFC2 TPX2 HAUS1 CENPU ITPRID2 MYBL2 H3C8 DUSP1 HOXB6 DSCC1 KIF23 MTHFD2 CDCA7L PITX1 NUF2 TP53 GTSE1 MAD2L1 KPNA2 HMGB2 MELK CENPM KNL1 MCM3 CLIC4

Column: 12935_2021_2279_MOESM4_ESM.xlsx-Table_S17-Unnamed_31
Genes (170): POU3F2 MTHFD2 NPM1 NDC80 WDHD1 TK1 CDC45 SMC4 LRR1 TCF12 CDK4 MYC DEPDC1 RPA3 NEK2 H3C10 KIF11 ORC1 FANCI H2AX NUF2 SKA3 NUP107 ASPM KIFC1 FANCE NCAPH PHLDA2 PTTG1 PSMC3IP TCF7 CDC20 CENPU RBL1 CDC25C SGO2 ZIC1 SAP30 BACC1 CDC25A CDCA4 PRC1 CCNB1 EYA4 CETN2 TONSL H4C9 NME2 AURKA IGF2BP1 CDK1 TRIP13 CDCA7 MCM7 PSMA2 HJURP H3C7 DHFR EBF1 WEE1 RRM1 H1-2 MCM4 GINS1 SKA1 VIM KPNA2 HMGB2 TOP2A TTK PITX1 ECT2 TCEAL9 DBF4 SP100 GTSE1 FOXD2 CAPG CDC6 HK2 CCNA2 RBBP8 HMGN1 UBE2S HOXA9 PBK CDCA2 H3-3A ITGB1 ITGA4 ATAD2 RAD51AP1 SHCBP1 FAM111A LBR TP53 HMGN2 YES1 PCLAF RNASEH2A MCM10 DLGAP5 DTL MAD2L1 CELSR1 MCM3 KIF2C TMPO DTX3L KNTC1 POLE2 SPC25 CLSPN KIF4A CENPL PAICS CENPE KIF20B DSN1 MKI67 PRIM1 BARD1 TICRR ARHGAP11A H4C14 SPC24 MCM6 FOXM1 TUBA1A CDT1 KIF20A FOXD3 KIF23 CNN2 MSX1 DDX39A UHRF1 COTL1 EIF3E MYBL2 CHEK2 UBE2C POLQ RCC1 AURKB GSTP1 TPX2 PMF1 EXO1 CHEK1 LDHA ZWINT EZH2 UBE2T AR ETS1 CDCA8 RBPMS NCAPG2 LIN9 HSPB1 TWIST1 MCM5 MELK TYMS RAD54B TRAIP NME1 HOXD9 SNRPF

Column: 12935_2021_2279_MOESM4_ESM.xlsx-Table_S17-Unnamed_32
Genes (169): DEPDC1 DTX3L PCNA EZH2 FOXM1 CDCA7 RBM47 ETS1 HOXC9 H2AX PRDM1 GINS2 KIF20A TUBA1A NEK2 FN1 H3C12 PRIM1 KIF23 CDCA5 UNG HBP1 DSCC1 LDHA CHEK1 E2F7 HOXA5 BMP2K HOXB6 MCM4 CPSF3 ITGB3BP CDC6 MAPRE1 NUF2 TOP2A ORC6 CDC45 TK1 POLD2 GTSE1 POLD1 POLQ HSPA5 LGMN H3C10 VIM WT1 SMC4 SKP2 HOXD11 KRT80 TAGLN2 HJURP NCAPH CCNB1 RACGAP1 DYNC2I2 MTHFD2 CEP135 SMC2 PITX1 RFC2 NUP107 E2F8 PBK KPNA2 KIF11 PMF1 RECQL4 KRT18 MKI67 TWIST1 DTL UBE2S DDB2 MCM5 MCM10 NEK6 TMPO KIF2C MCM6 CSRP2 PSPH CENPH PSME2 SPC24 GINS3 IGF2BP3 CDCA8 MAP3K6 POLE2 KIF20B SGO2 H4C3 CELSR1 CDC25A HELLS NIBAN1 CDCA4 CDK1 GLI2 CCNA2 FANCI LBR MAD2L1 RBL1 PCLAF STK17B ORC1 DIAPH3 RACK1 RPA3 SOX4 AURKB IL18 SHCBP1 RRM1 SKA3 WDHD1 HMG20B DSN1 EIF5A CHEK2 KIF4A CDT1 ZIC1 CLSPN ESPL1 CNN2 RPS27A IGF2BP1 DLGAP5 PRC1 HMGB2 CTNNAL1 TCF3 TYMS UBE2T SPC25 CENPL KRT7 PARPBP MCM3 H2BC9 KNL1 MYBL2 KNTC1 DBF4 PDLIM5 MYB HAT1 MCM7 TPX2 ZC3HAV1 EXO1 CALU AURKA DHFR MSX1 PAICS CENPE H3C7 PTTG1 ANXA5 CENPU LMNB1 PLK1 TRAIP

Column: 12935_2021_2279_MOESM4_ESM.xlsx-Table_S17-Unnamed_33
Genes (164): TRIP13 FAP CALU SPC25 HK2 AHCY H3C8 SKP2 KIF4A IGF2BP1 CDK4 NONO CNN2 PRIM1 GLIS3 TTK CDC45 DBF4 CEP135 ODC1 NME2 COTL1 UBE2E1 TAX1BP3 CENPE PRIM2 DIAPH3 MYB MAK HMGN2 NDC80 AURKB PTTG1 PBK PCNA RFC4 H3C10 CDCA8 KPNA2 NAT1 EIF4A3 PRDX1 DHFR H2BC9 DLGAP5 WEE1 MSX1 MCM4 MKI67 TYMS AURKA DSCC1 MYC HAUS1 TICRR GLI2 TFDP1 PLK1 TRIM24 CDC20 CENPU SGO2 MTHFD2 CDCA7L H4C9 CHAF1A CDT1 RBL1 SMC2 FAM111A FOXD2 KNTC1 H3C12 RAD51AP1 PARPBP RPL29 GTSE1 CDC6 NUF2 FOXM1 CCT6A SPC24 GINS2 CENPL UBE2T CENPH DDX39A CENPM BRCA2 NCAPG2 PON2 ZWINT IL18 PRC1 KIFC1 CTNNAL1 CCNA2 SNRPF WTAP MCM3 H4C11 TOP2A KIF2C WT1 CDCA5 HOXA5 CCNB1 HELLS MAD2L1 ESPL1 ZNF121 SMC4 H1-5 KIF11 DYNC2I2 LMNB1 ECT2 KIF18B GINS1 PSME2 E2F8 TIMELESS EBF1 MCM10 CDCA7 POLQ PLOD2 CDK1 PCLAF FOXD3 RACGAP1 SHCBP1 HJURP UBE2C HSPB1 CPSF3 LBR SKA1 PHLDA2 ITGA4 HMGB2 UBE2S MALSU1 ARHGAP11A DEPDC1 VIM PHC2 TIPIN DSN1 REST EME1 ACTL6A MELK ASPM ITGB3BP HNRNPA1 BARD1 LAMB1 KIF23 E2F7 UHRF1 MAPRE1 KIF20A RNASEH2A

Column: 12935_2021_2279_MOESM4_ESM.xlsx-Table_S17-Unnamed_34
Genes (153): SKP2 AHCY SELENON UBE2C LIN9 MELK MYBL2 AURKB PARPBP PTTG1 SKA1 FAP UHRF1 PRIM2 NIBAN1 DBF4 CDCA4 WT1 UBE2T POU3F2 CDC45 POLE SMC4 EXO1 KNL1 NIFK RPL12 DSN1 SHCBP1 SPC24 CDK2 CDCA7L SGO2 KIF11 MCM4 HAUS1 CDCA7 CDC6 ITGA4 MCM6 LDHA KIF2C RCC2 KPNA2 SHMT1 RRM1 ORC1 RACGAP1 HDAC1 KIF20A DLGAP5 HOXC9 HOXD10 NEIL3 KCTD9 RAD18 DIAPH3 TMPO HOXD13 CDC25C CLSPN UBE2E1 TTK NONO FOXM1 UBE2S MNX1 SEM1 H2BC12 CDCA8 CYYR1 ITGA3 RUVBL1 CCNA2 IGF2BP1 POLA1 HELLS RFC3 PLK1 GINS1 OSR2 CDK1 RAD51B MYL6 POLQ PSME2 WDHD1 KNTC1 CHRNA5 CALU ZMYM1 CDC20 TUBA1A ZWINT PHLDA2 BLM LBR ESCO2 NCAPG DTL NAMPT CSRP2 MAP3K6 CENPH AHR MAD2L1 BARD1 LMNB1 RPL29 ETV6 PBK CCNB1 GART MCM10 POLD3 SBNO2 CENPU RFC4 TK1 FAM114A1 SMC2 PAICS PRC1 FANCI MKI67 PRIM1 ESPL1 AURKA NUP37 TIMELESS NEK2 DEPDC1 RTKN2 PCNA TFDP1 MCM5 HMGN2 GLIS3 NFIL3 GTSE1 STK17A KIF23 DHFR CTNNAL1 CDCA5 PSPH KIF4A RAD51AP1 ANXA5 HJURP MCM3 CHAF1A MALSU1

Column: 12935_2021_2279_MOESM4_ESM.xlsx-Table_S17-Unnamed_35
Genes (166): CDC45 MNX1 E2F8 MELK UBE2T ITGA3 HDAC1 SHMT1 NCAPH DTL TYMS PRIM1 KIF2C PCNA CSRP2 NEIL3 CCNA2 CENPM RAD54B PRIM2 KIF18B CDCA5 TRIP13 TIPIN TBX1 KIF23 GINS4 FOXD3 AURKB RBMX MCM3 LDHA UHRF1 TK1 H2BC11 SKA1 EXO1 HELLS AURKA RAD18 MAPRE1 PMF1 NAMPT EBF3 CTNNAL1 MCM6 CENPW CENPL EBF1 MYBL2 ANP32B KIFC1 TTK SHCBP1 NUP107 KIF20A DBF4 CLIC4 CDK1 FANCI CDC20 SPC24 DEPDC1 ZMYM1 DEK TFDP1 EZH2 CIP2A HK2 HAT1 ITGA4 TICRR GINS1 RPS27 KPNA2 HAUS1 ODC1 PHLDA2 XRN2 CDCA7 ELF4 TMPO RBP1 CENPU ESPL1 DHFR PKN3 CDK2 CDCA8 SPC25 CDC25A PAICS ACTL6A CENPE SURF4 HOXA10 GTSE1 KNL1 RPA3 WDHD1 PBK PCLAF RAD51AP1 FN1 MKI67 CASP7 MCM4 DONSON FAM114A1 RPL35 UBE2C HOXD9 CHEK2 MORC4 POLQ RAD54L AHCY MCM5 STK17B RACGAP1 TAX1BP3 TRAIP WEE1 PLK1 WTAP POLE2 SMC4 SNRPF NDC80 COTL1 VIM PNP OXTR MCM10 CCNB1 MAD2L1 HJURP CAPG HOXD13 WT1 NCAPG CDC6 MCM2 NONO MYB TCF3 CETN2 UBE2S KIF11 KIF20B TOP2A LMNB1 KIF4A HASPIN HMGB2 PRC1 SGO2 RBL1 MYL6 YBX1 LBR KNTC1 EFHC1 VAT1 YES1 PARP14

Column: 12935_2021_2279_MOESM4_ESM.xlsx-Table_S17-Unnamed_36
Genes (156): HK2 DEPDC1 SNX7 H3C7 BRCA2 ELF4 CCNG1 TRIM5 MCM8 CENPH ATAD2 PCNA PRC1 STK33 H4C15 NUF2 GATA4 CDC45 CENPL LBR HOXA10 PYGL TUBA1A SMC2 FN1 KIFC1 ASPM MTHFD2 TOP2A SH3PXD2B PNP KIF11 MCM4 TIPIN SPC24 FOXM1 TRIP13 KIF2C KIF20B RPA3 PMF1 GTSE1 RACGAP1 SPC25 CDCA2 KIF20A CENPW GINS3 KIF18B ESCO2 HELLS CDC25C HOXA9 MCM3 HJURP COTL1 RAD54L TPX2 HMGB2 MELK CHEK2 ADAM17 CPNE3 CENPM MCM5 STK17B COPB1 FANCI TP73 EXO1 GLI3 ITGB3BP SHCBP1 PYCR1 RPS27 REST EME1 RPL35 CASP2 CENPE RBBP8 SMC4 EZH2 AURKB RBP1 SIX1 MAPRE1 TYMS RPS2 CREB3L2 AMMECR1 UBE2T RUNX1 PRIM2 ITGA4 CDC20 CDCA8 KNL1 MCM2 CSRP2 SHMT1 AURKA YES1 POLE2 MYB RFC4 CCNB1 DBF4 NPM1 STAG1 SNRPF OSR2 CEP135 KNTC1 CENPU MNX1 CDK1 PTTG1 NEIL3 E2F7 LMNB1 NDC80 BARD1 NCAPH MAD2L1 CDK2 DHFR ZWINT KIF4A TK1 MCM6 H3C15 CDCA5 POU3F2 TIMELESS H2AX DEK ARPC5 PLK1 YBX1 ESPL1 POLE ODC1 P3H4 NCAPG TRAIP CASP7 CDC6 CCNA2 H4C3 CAPG GINS2 NEK2 DLGAP5 SKP2 UHRF1

Column: 12935_2021_2279_MOESM4_ESM.xlsx-Table_S17-Unnamed_37
Genes (156): CENPM SOX4 CHEK1 LIN9 PRIM2 HOXB7 NEK2 MYBL2 SPC25 TPX2 DLGAP5 HOXA10 HOXB6 ILF2 CHEK2 BORA RFC4 NCAPH POLE2 TK1 HOXD9 PARP14 CCNB1 NDC80 MAD2L1 CENPL DEK MCM2 SALL4 HASPIN PPIA MCM10 SEPTIN2 RSU1 ZWINT RPS12 MORC4 TYMS SKA1 LBR CDC45 GTSE1 RAD54B H2AC19 SHCBP1 PKN3 PSPH H4C14 PYGL HMGB2 CDC6 AURKA BARD1 PCNA DMBX1 ATAD2 EZH2 SGO2 WDHD1 POLA1 H2AX CENPH RUNX1 KIF4A RACGAP1 FAP AURKB PTTG1 CDK2 ODC1 CCNA2 ASPM BRCA2 HSPE1 RAD51B SPC24 CDCA8 CDC25C MCM5 RCC2 ITGB3BP CHRNA5 KIF2C MCM7 KIF20A RBP1 DHFR TP73 TUBA1A H2BC12 PRC1 RTKN2 EFHC1 LMNB1 CENPE CENPU GINS2 MCM3 HOXC6 TGIF2 TRIP13 SMC2 WT1 KNL1 GINS3 CEP135 LAMB1 SIX1 PCLAF CCT6A CDC20 FANCI MELK HAT1 FAM111A RPS2 KPNA2 RAD54L GINS1 DTL CPNE3 WDR76 NME1 DONSON MTHFD2 NUF2 RBBP8 SAP30 BRCA1 E2F7 S100A6 ESPL1 CNN2 ESCO2 PSMA2 HOXD11 RPS27 KIF11 CLIC4 FOXM1 DEPDC1 CDK1 CDCA2 UBE2C KIF18B GINS4 MYC SEM1 TTK TRIM5 E2F8 CHAF1A CDCA7 RBMX PLK1 FIRRM

Column: 12935_2021_2279_MOESM4_ESM.xlsx-Table_S17-Unnamed_38
Genes (149): NUP205 BARD1 FANCD2 BLM MCM4 GINS1 SNRPF PRDX1 CASZ1 PBK NUF2 MCM8 DLGAP5 PALMD POLD2 HOXC11 CDCA5 FLT4 HOXA9 KIF18B SOX4 TPX2 TTK RPL8 SPC24 HEY1 MELK NEK2 SNX7 TRIP13 RFC4 NFIL3 DEK HOXB6 MCM6 ARHGAP11A RBM47 RPS27 SIX1 CDC25C CCNA2 PRIM1 AURKA UBE2T ITGB3BP EZH2 PFN1 MAD2L1 CDC20 NDC80 CALU POLA1 SHMT1 RCC2 CCNB1 RPS12 PRC1 TK1 POLE2 PYCR1 H2BC9 CEP135 PRIM2 DDX39A ZWINT RUVBL1 C3 CDCA8 UBE2C H3C12 CCDC80 FOXM1 CDCA7 SKA2 NUP107 KIF4A PMF1 MCM5 MCM7 KPNA2 DSCC1 E2F7 NCAPG2 MKI67 GADD45A CDK1 CDC6 GTSE1 H2AC19 DSN1 RACGAP1 KNL1 ECT2 CASP2 FANCI AURKB CENPE CEBPD PARPBP MYBL2 MCM10 HMGB2 BORA SGO2 TMPO TRIM5 H3-3A EEF1A1 HJURP CNN2 SMARCC1 KIF20A KIF23 SKA1 MYB KIF2C FAP DHFR KIF11 H2AX IGF2BP2 E2F8 H2BC11 E2F2 NCAPH CHEK1 KIF20B TBX1 HSPB1 NEIL3 PLK1 HELLS PCLAF ESPL1 SHCBP1 DEPDC1 SKA3 ASPM BRCA2 PCNA SUV39H2 CENPH MTHFD2 IGF2BP3 DMBX1 CDK2 TYMS KIFC1 EYA4

Column: 12935_2021_2279_MOESM4_ESM.xlsx-Table_S17-Unnamed_39
Genes (147): DTL TPX2 CDC45 NEIL3 KPNA2 MTFR2 HOXA10 MTHFD2 E2F2 RPA3 ARPC5 ESPL1 CCNA2 WDR76 ECT2 PPIA STK33 CDCA7 KNL1 MAD2L1 CDCA5 BRCA1 NUP37 NUF2 TCEA1 EIF4A3 MKI67 KRT18 POLE2 TP53 PCLAF CASP6 HMGB2 TCF3 VIM ODC1 PBK SAP30 MAD2L2 CALU FANCI DHFR UBE2S SOX4 STK17B HOXB7 AURKB DSN1 RCC2 GSTP1 CBX2 DEK FAP TMPO RFC4 RUNX1 ELF4 PLK1 CLSPN NUP205 UBE2C SHCBP1 CCNB1 UNG SPC24 NEK2 SPC25 H3C7 TYMS HAT1 H3C8 H4C14 H3C15 POLE RNASEH2A PRIM1 MCM3 MELK KIF2C DLGAP5 LBR ASPM TK1 POLH H4C3 RPL18 LIN9 GINS2 TRIM5 SH3PXD2B MYBL2 KIF20A E2F8 CEBPD CHAF1A CASZ1 SGO2 KIF11 MCM4 CENPH PRC1 CDCA8 RPL13A HOXA9 DCLRE1B MCM5 LYAR TOP2A UBE2E1 SMC4 TRIP13 CDC6 RECQL4 HOXB6 RUVBL1 ZMYM1 KIF20B KIF23 MCM8 KRT7 KNTC1 GINS1 CDK1 P4HA2 CHEK1 CNN2 MCM10 EZH2 IGF2BP3 LMNB1 GART HJURP ANXA5 DEPDC1 BLM NCAPG NCAPH POLD3 KIF4A SKA2 PRIM2 BARD1 CDK4 RACGAP1 CDC25C PTTG1 PSPH

Column: 12935_2021_2279_MOESM4_ESM.xlsx-Table_S17-Unnamed_40
Genes (154): CBX2 HJURP AR NCAPH ASPM WDHD1 RPS27A MYC MCM3 RFC2 HOXA9 YBX1 MAD2L2 CDC25C HOXA5 ELF4 ZFP36L1 MELK SHMT1 CDCA8 SMARCC1 DBF4 PSPH WEE1 PMF1 CHEK2 MCM7 BARD1 FOXM1 RPL23A FOXD3 TCEA1 SKA2 HEBP2 LMNB1 HMGB2 SHCBP1 CENPW H2AX XRN2 AURKA ACTG1 H3C12 CCNB1 KIF20B ESCO2 ERCC6L RRM1 ANP32B MCM10 KPNA2 PRC1 KIF11 PSMA2 CDC45 CDK1 MYBL2 MAD2L1 HELLS UBE2C PTTG1 FN1 PLOD2 LBR MCM6 CHEK1 RCC2 CCNA2 SOX4 KNTC1 IFI16 E2F8 RMI1 CBX3 SGO2 C3 ESPL1 DLGAP5 RACGAP1 DDX39A TRIP13 TOP2A NCAPG GART TMPO ECT2 CNN2 MKI67 POLA1 MCM2 RPL13A MYB H2BC9 TRAIP NUP37 TYMS CHRNA5 NDC80 GINS2 KIF4A CENPE CENPM TGIF2 TPX2 DNAAF5 TK1 RPL18 RBM47 DEPDC1 PRIM2 E2F2 TRIM24 DHFR H2BC12 SEM1 RFC4 GLI3 DCLRE1B ZMYM1 KIF20A HOXB6 NEK2 SLC10A4 SIX1 CENPH PLK1 MCM5 STK17B LYAR HOXA10 E2F7 SPC24 ARHGAP11A RECQL CDT1 CDC6 NUF2 MDM2 RFC3 EZH2 MNX1 KIFC1 KIF23 CENPU UBB CDCA7 CENPQ SKA3 OSR2 PBK NCAPG2 UHRF1 CDCA7L HOXD11

Column: 12935_2021_2279_MOESM4_ESM.xlsx-Table_S17-Unnamed_41
Genes (130): CENPH E2F8 TP53 CDCA7 HJURP CHEK2 NCAPH CCNB1 HOXA5 RNASEH2A KIF2C CDCA8 HMGB2 RFC3 MCM2 POLE CDCA5 PRIM2 PRIM1 RPL23A CDC25A MCM5 ECT2 MKI67 HOXC6 SAP30 CENPW DHFR BRIP1 PRC1 CENPM KIF23 MAD2L1 CHRNA5 CDCA4 KIF20B EXO1 RRM1 CLSPN TMPO SMC4 HEY1 TK1 KIF11 H4C9 ESPL1 CENPE AHCY PCNA RPS27 FANCI HOXC11 PBK CCNA2 SPC24 RAD54L MCM10 BRCA1 FOXM1 DDX39A DSN1 KNTC1 TYMS LBR DBF4 EYA2 PLK1 IGF2BP1 MYBL2 EZH2 DLGAP5 CDCA7L H3C7 PARPBP DAB2 MCM3 NUF2 RBL1 ELF4 GART NCAPG2 UBE2C FOXD3 POLD2 MELK TPX2 AURKB LMNB1 CHEK1 CENPQ PTTG1 SKA2 PRDX1 SHCBP1 DESI2 TUBA1A ERCC6L IGF2BP2 KPNA2 RACGAP1 RPS14 ESCO2 CDK1 KRT7 HSPB1 TRIP13 MCM6 FBL ASPM RFC4 SGO2 POLE2 OSR2 ITGAV FANCD2 CDK2 NEK2 KIF20A NDC80 MCM4 NUP107 AURKA MTFR2 ZWINT KIFC1 H2AX CNN2 WDHD1 H3-3A TOP2A

Column: 12935_2021_2279_MOESM4_ESM.xlsx-Table_S17-Unnamed_42
Genes (135): MCM10 NEK2 NCAPH AURKA H3C7 MCM2 PARPBP RPS27 SGO2 CDT1 TRAIP MNX1 RECQL MALSU1 HMGB2 IFI16 CENPU SHMT1 PRC1 TP53 CCNA2 CDK2 SMC4 GINS1 HOXD9 MCM6 RAD51AP1 CDK1 DSCC1 KIF11 MKI67 POLA1 AURKB NME2 KIF20A RTKN2 NCAPG CCNB1 TYMS NDC80 ESPL1 PHPT1 ITGA4 RFC4 H3C8 CASP6 KNL1 SHCBP1 LMNB1 CHAF1A CDCA4 SNX5 KPNA2 CDC45 TK1 RPL13A RNASEH2A TIFA MCM8 PCNA GTSE1 KIF2C CDCA8 DDX11 DBF4 CDCA7 GART FOXM1 PLK1 TUBA1A KIF4A HNRNPA1 DEPDC1 DSN1 CDCA2 HOXC6 UBE2C ZWINT RAD54L DTL EZH2 MCM3 SPC25 H4C14 MYBL2 PSPH BRIP1 MELK KNTC1 CENPE MCM5 GINS2 NUP107 CLIC4 VIM EXO1 BCAT1 ERCC6L KIF20B PDIA3 PTTG1 GSTP1 TOP2A ORC1 CDC25A E2F8 HJURP IGF2BP2 CDC6 KIFC1 TMPO ECT2 COTL1 BRCA2 MAD2L2 FANCI NCAPG2 RUNX1 E2F2 PBK RPS14 H2AX HSPB1 FANCD2 PRIM2 CHEK1 MTHFD2 CELSR1 NUF2 TIMELESS DLGAP5 UBE2E1 ORC6 HMGN2 CENPW

Column: 12935_2021_2279_MOESM4_ESM.xlsx-Table_S17-Unnamed_43
Genes (138): MCM7 SMAD5 ITGA4 H3C10 MKI67 SGO2 CDCA2 RECQL PSPH ECT2 RMI1 HDAC1 RFC2 CBX3 SMC2 ESPL1 FIRRM ILF2 TMPO TK1 CDCA7 BORA HJURP CBX2 TUBA1A RBL1 CSTB GINS2 CDC6 MCM8 NCAPH MALSU1 NDC80 P4HA1 ZNF395 NCAPG CCNB1 CDC25A FANCI RTKN2 MTFR2 PLK1 SLC10A4 MELK IGF2BP2 AHCY LAMB1 NCAPG2 TYMS CENPU NUF2 SPC25 ATAD2 KIF4A HEBP2 TFDP1 CDK2 TXNIP HMGB2 RAD51AP1 HOXA9 GSTP1 CDCA4 PCNA FOXM1 GART TRIP13 RCC2 KIF20A ARHGAP11A HOXA10 TOP2A HMGN1 AR FANCD2 H3C7 MYC AURKB CENPM TPX2 E2F8 DSN1 MCM10 MCM3 DCAF13 H4C3 TP53 GINS1 KIF20B PBK RBBP8 ANP32B CDK1 TGIF2 TIMELESS CDCA5 SPG21 MAD2L1 UBE2T PLOD2 SHCBP1 ORC1 TICRR NEK2 PARPBP CDCA8 CDC20 DTL DLGAP5 CETN2 ERI1 RAD54L ESCO2 RNASEH2A BRCA1 SAP30 KIF11 DESI2 UBE2C PTTG1 PITX1 GTSE1 CHEK1 CDC45 TCF7L1 WDHD1 DIAPH3 BCAT1 PRC1 CDCA7L COTL1 BRCA2 ZWINT AURKA TIFA ERCC6L EYA2 BARD1
